Paper: PMC6742368
Gene lists read by software from the paper's tables and supplementary files (Rummagene). Names were converted to human gene symbols, whatever the organism studied; row order is not kept.

Column: pone.0222435.s002.txt--Gene
Caption: We found that EZH2 occupied the chromatin around 53% of the EZH2 repressed ISGs (**S2 Table**)  EZH2-activated and repressed genes.Expression values for significantly affected genes (FDR P-value ≤ 0.05) are shown for WT and EZH2 -/- cells in two replicate experiments. Columns on the right indicate whether a gene was repressed by EZH2 and if it showed binding by EZH2 in ChIP-seq data.(TXT)  Click here for additional data file
Genes (1361): A2M ABCA1 ABCC4 ABCG1 ABHD2 ABHD5 ABLIM1 ACAA1 ACAA2 ACACB ACBD5 ACE ACP2 ACP5 ACSL4 ACSL5 ACSS1 ACSS3 ACTA2 ACTN4 ACTR2 ACVR2B ACVRL1 ADAM12 ADAM19 ADAMTS1 ADAMTS10 ADAMTS12 ADAMTS13 ADAMTS16 ADAMTS3 ADAMTS6 ADARB1 ADCY1 ADCY7 ADCYAP1R1 ADD2 ADGRE1 ADGRG2 ADGRL1 ADGRV1 ADK ADRA1D AEN AFAP1L2 AFDN AFF3 AFF4 AFG2A AGPAT3 AGRN AGTPBP1 AHNAK2 AJUBA AKAP12 AKAP6 ALCAM ALDOA ALPK1 ALX4 ALYREF AMD1 AMER1 AMMECR1 AMOTL2 AMPH ANGPTL2 ANK2 ANKRD1 ANKRD16 ANTXR2 ANXA5 AOPEP AOX1 AP2A1 AP3B2 AP5B1 APBB1 APCDD1L APOBEC3C APOL1 APOL3 APOL6 AQR ARFGEF3 ARHGAP11A ARHGAP11B ARHGAP22 ARHGAP24 ARHGAP26 ARHGEF1 ARHGEF37 ARHGEF4 ARMC9 ARPIN ARSL ARVCF ASAH2B ASAP3 ASB1 ASB7 ASIC4 ASL ASPHD2 ASS1 ATF3 ATF7IP ATG2A ATP8B1 ATP8B3 AURKB AVPI1 AXL B3GALNT2 B3GNT5 B4GALT5 BACH1 BATF3 BAZ2B BBX BCL6 BCR BDKRB2 BEND3 BHLHE40 BIRC2 BIRC3 BIRC5 BLM BLTP3A BLZF1 BMAL2 BMF BMP2 BMPR2 BOC BRIX1 BTN3A1 BZW1 C12orf75 C1QTNF1 C1R C1S C1orf198 C20orf204 C21orf91 C22orf23 C2CD2 C2orf69 C3 C4A C4B C6orf62 CA13 CA8 CACNA2D1 CACNA2D3 CACNG8 CADPS2 CALCOCO2 CAMK1D CAMK4 CAPG CARD14 CARD16 CARD6 CASK CASP4 CASP8 CBR3 CBX8 CCDC136 CCDC169 CCDC184 CCDC6 CCHCR1 CCL2 CCL8 CCN1 CCN2 CCND1 CCNO CCNYL1 CCP110 CCSER2 CD109 CD1D CD274 CD70 CD74 CD9 CDC14B CDC42BPB CDC42SE2 CDH15 CDIP1 CDK14 CDK18 CDK5RAP2 CDK8 CDKN1A CDO1 CDR2L CDYL2 CEBPA CEBPB CELSR3 CEMIP CEND1 CENPB CENPH CENPV CENPX CEP112 CEP120 CEP152 CEP55 CERS6 CERT1 CES1 CFH CGNL1 CHAF1B CHD3 CHD7 CHI3L1 CHML CHRM2 CHST11 CHST2 CIC CISH CIT CITED4 CLEC2B CLGN CLINT1 CLMP CLPTM1 CLSTN1 CLTCL1 CMKLR2 CNOT12 CNP CNTROB COA7 COBLL1 COL13A1 COL16A1 COL5A2 COL6A2 COL7A1 COL8A2 COLEC10 COLGALT2 COPS6 COXFA4L2 CPEB1 CPNE7 CPS1 CRABP2 CREB3L1 CREB5 CRISPLD2 CRMP1 CRTC3 CRYBG1 CSMD2 CSNK1A1 CSNK1G1 CTH CTNND2 CTSL CTSS CTSV CX3CL1 CXCL10 CXCL16 CXorf38 CYBC1 CYFIP2 CYLD CYP1A1 CYP26B1 CYP27A1 CYP4F11 CYRIA CYTL1 DAPK1 DCAF10 DCBLD2 DCHS1 DCP2 DDIAS DDX21 DDX60 DDX60L DENND4A DENND5B DHCR24 DIO2 DIPK1B DIRAS1 DKK1 DLX3 DMBX1 DMWD DMXL2 DNAAF5 DNAH5 DNMBP DOCK11 DOCK5 DOP1B DPP8 DPYD DPYSL3 DSP DTNA DTX1 DUSP1 DUSP10 DUSP5 DUSP7 DUSP9 DYRK2 E2F8 ECD EEPD1 EFEMP1 EFHD1 EFL1 EFNB2 EFS EGF EGFR EGR1 EHBP1 EHD1 EHD3 EHD4 EIF2AK2 EIF2AK4 EIF4A3 EIF5 ELAVL2 ELF4 EMC10 EMILIN2 EN1 EN2 ENAH ENO1 ENPP1 ENPP2 EPB41 EPB41L2 EPG5 EPHA2 EPHB2 EPHB4 EPN2 EPS8 ERAP1 ERCC2 ERCC6L2 ERF ERMP1 ESYT3 ETF1 EVA1A EVC EVC2 EXT1 F2RL1 F3 FAIM2 FAM117B FAM13A FAM167A FAM43A FAM53C FAM89A FAN1 FASTKD2 FAT1 FBLIM1 FBLN1 FBLN5 FBLN7 FBXL14 FBXL18 FBXO28 FBXO30 FBXO32 FCF1 FCHSD2 FEM1C FEZ1 FGD1 FGF13 FGF2 FGF5 FHL3 FIBCD1 FIGNL1 FILIP1L FKTN FLI1 FLNA FLNC FLOT2 FLT1 FLYWCH2 FMN1 FMN2 FMNL1 FOSL2 FOXC2 FOXL1 FOXO1 FRMD4B FRY FSCN1 FST FSTL1 FTSJ1 FZD8 G3BP2 GAB2 GABRA3 GADD45G GALNT15 GALNT18 GALNT9 GARNL3 GART GAS2 GAS7 GATA2 GATA4 GATM GBP1 GBP2 GBP3 GBP4 GBP5 GCNT2 GDF15 GFOD1 GFPT2 GFRA1 GLDN GLE1 GLI1 GLI2 GLIPR1 GLIPR2 GLS GLUD2 GLUL GMIP GNA11 GNA12 GNAI1 GNB4 GNL3L GOLGA2 GPC4 GPCPD1 GPI GPR176 GPR37 GPR63 GPRC5C GPRIN1 GPX3 GRAMD1B GRB10 GRHL1 GRK3 GRK5 GRPEL2 GSN GSR GSTZ1 GYG2 H1-0 H1-10 H1-2 H2AC11 H2AC18 H2AC6 H2BC18 H3C13 HASPIN HBEGF HCN2 HCN4 HDAC5 HDAC9 HECW2 HEG1 HELZ2 HERC1 HERC2 HERC5 HES4 HEY1 HIPK2 HIVEP1 HK2 HKDC1 HLA-DMA HLA-DMB HLA-DOA HLA-DPA1 HLA-DPB1 HLA-DRA HLA-DRB1 HLA-DRB5 HLCS HMGCL HMOX1 HOMER1 HOMER2 HOXB9 HOXD10 HOXD11 HOXD13 HOXD9 HPS3 HR HS3ST3B1 HS6ST3 HSP90AA1 HSPA13 HSPA1A HSPA1B HSPA1L HSPA4L HSPB1 HSPB8 HSPG2 HSPH1 HTR2B HTRA3 HUNK HYAL2 ICAM5 ID2 ID3 IFI44 IFI44L IFIH1 IFIT1 IFIT2 IFIT3 IFIT5 IFITM1 IGFBP4 IGFBP5 IGFBP7 IL12RB1 IL15RA IL1R1 IL27RA IL31RA IL6 IL6R IL7R ILDR2 IMPA2 INF2 INHBB INO80 INSR INSRR IPMK IQSEC1 IRAK1 IRF1 IRF5 IRF8 IRS1 IRS2 IRX2 ITGA2 ITGA3 ITGA5 ITGA6 ITGB1 ITGBL1 ITIH5 ITPR1 ITPRIP ITPRIPL1 JADE2 JAG1 JAM3 JARID2 JMJD4 JMJD6 JMJD7-PLA2G4B JPH1 JRKL JUND KALRN KANK1 KCNB1 KCNC4 KCNH1 KCNMA1 KCNS3 KCTD12 KDM1B KDM4A KDM7A KIAA0319 KIAA1549 KICS2 KIF13A KIF15 KIF20B KIF26B KIF5B KIFAP3 KIFC3 KLC2 KLF13 KLF4 KLF6 KLHDC7A KLHL15 KLHL24 KLHL27 KLHL29 KNDC1 KNL1 KPNA2 KRR1 KRT18 KSR1 L3MBTL4 LACTB2 LAMA1 LAMA3 LAMA5 LAMB1 LAMB3 LARP1 LBH LDHA LDLR LDLRAD4 LEPR LGALS9 LGMN LIF LIFR LIMA1 LIMCH1 LIMS1 LINGO1 LIPA LMCD1 LMO2 LONRF2 LPCAT1 LPP LRATD2 LRIF1 LRIG3 LRP1 LRP11 LRP6 LRRC41 LRRK1 LRRN2 LSS LTO1 LYNX1 MAF MAGI1 MAMDC2 MAN1A1 MAN1C1 MANF MAOA MAP2 MAP2K6 MAP3K10 MAP3K20 MAPK8IP2 MARCHF4 MARK4 MASP1 MASTL MATN2 MB21D2 MBOAT2 MCAM MCF2L MCM10 MCM3AP MCTP2 MDK ME1 MEAK7 MED14 MED29 MEF2C MEF2D MEGF8 MET METTL1 MFAP1 MFAP3 MGAT4A MGAT5B MGLL MGRN1 MIB1 MICAL2 MICALL1 MIPOL1 MITF MKNK2 MLH1 MLXIP MMP14 MMP25 MOXD1 MPDU1 MPDZ MRAS MSC MSI2 MSN MT1E MT1M MTMR10 MTURN MTX3 MUC12 MX1 MX2 MXD1 MYADM MYEF2 MYH10 MYH3 MYLK MYOF MYPN NAB2 NAMPT NAV1 NAV3 NCEH1 NCKAP5 NDRG1 NDST1 NDUFS6 NEBL NEGR1 NEK7 NEO1 NET1 NEURL1B NEXN NFATC1 NFATC4 NFE2L3 NFIB NFIX NFKB2 NFKBIB NGFR NID1 NIPAL3 NKD1 NKD2 NKX1-2 NKX2-2 NLGN4X NLRC5 NLRP3 NMNAT2 NMT2 NOB1 NOTCH2 NOTCH3 NPAS3 NPL NPTX1 NRG4 NRIP3 NRXN3 NSD1 NTN4 NTPCR NUDT6 NUP43 NYAP2 NYNRIN OAS1 OAS2 OAS3 OASL OGFOD3 OLFML2A OLR1 OPHN1 OPLAH OPTN ORM1 ORM2 OS9 OSGIN1 OSMR OSR2 OTUD6B OTUD7A OTULINL OXCT1 P3H2 PABPC1 PABPC3 PACS1 PAG1 PALD1 PALLD PAMR1 PANK3 PANX1 PAPPA PAPPA2 PAPSS2 PARD3B PARP10 PARP8 PATJ PATL1 PCDH1 PCDH17 PCGF5 PCNT PCSK1N PDCD1LG2 PDE10A PDE1C PDE9A PDGFB PDIA3 PDIA4 PDIA5 PDLIM1 PDLIM5 PDLIM7 PDPN PDZRN3 PEG10 PER1 PER2 PFKFB3 PGM5 PHACTR2 PHAX PHKA1 PHLDA2 PIEZO1 PIEZO2 PIK3R3 PIMREG PIP4K2A PITPNM2 PITRM1 PKM PKN2 PLA1A PLAAT4 PLAC8 PLAGL1 PLAUR PLCB1 PLCB3 PLCB4 PLCE1 PLEKHA2 PLEKHG4B PLEKHH2 PLEKHM1 PLIN2 PLOD1 PLPP3 PLPP4 PLPPR3 PLPPR4 PLS3 PLXNA2 PLXNC1 PML PNMA2 POLA1 POLD1 POLR1F POLR2A POLR3A POLR3G POR PPFIBP1 PPFIBP2 PPIL6 PPL PPM1E PPM1K PPP1R12C PPP1R13L PPP1R15A PPP1R37 PPP2R2C PPP6R1 PPP6R2 PRDM16 PRDM2 PRDM5 PREX2 PRICKLE2 PRKAR1B PRKAR2B PRKCD PRKN PRMT3 PROSER2 PRR13 PRR16 PRR5L PRRX1 PRUNE2 PRX PSMB10 PSMD6 PTCD2 PTCH1 PTGES PTGES3 PTGR1 PTGS1 PTN PTP4A3 PTPRF PTPRG PTPRH PTPRK PTPRN PTPRU PVR PWP2 PWWP2B PXK PYGO1 QPCT QRICH2 QSOX2 RAB11FIP5 RAB20 RAB27A RAB27B RAB30 RAB3B RAB42 RALGAPA2 RALGPS1 RALGPS2 RAP1GAP2 RAPGEF5 RAPH1 RASAL2 RAVER1 RBM20 RCAN1 RCC1 RERE REXO5 RFLNB RGS11 RGS20 RHOB RHOBTB2 RHOBTB3 RHOU RICTOR RIGI RIMS3 RIPK4 RIPOR3 RLIM RNASEH1 RNASEH2B RNF150 RNF157 RNF182 RNF213 ROBO1 ROBO4 RORA RP2 RPRD2 RPS6KA4 RTL1 RTL5 RTL6 RTN4RL1 RUNX3 RYBP S100A10 S100A4 S1PR3 SAA1 SACK1G SALL1 SAMD11 SAMD8 SAMD9 SAMD9L SAMHD1 SAT1 SBF1 SCAF1 SCAI SCARA3 SCARB1 SCARF2 SCFD2 SCG2 SCML1 SCML2 SDK1 SEC14L2 SEC24D SECTM1 SELENBP1 SELL SEMA3C SEMA4A SEMA4B SEMA5A SEMA6D SEMA7A SEPTIN11 SERINC2 SERINC5 SERPINB7 SERPINB8 SERPINE1 SERTAD4 SESN2 SETBP1 SETD7 SFRP1 SGCE SGIP1 SGSH SH2B3 SH3RF2 SHKBP1 SHROOM3 SIK1 SIM2 SIPA1L1 SIPA1L3 SLC12A7 SLC15A3 SLC16A2 SLC16A7 SLC22A15 SLC22A23 SLC22A4 SLC25A13 SLC25A30 SLC26A11 SLC26A2 SLC27A3 SLC2A10 SLC2A14 SLC35D1 SLC35F6 SLC35G2 SLC36A1 SLC37A2 SLC38A2 SLC39A4 SLC41A2 SLC47A1 SLC4A4 SLC4A7 SLC4A8 SLC6A6 SLC6A8 SLC6A9 SLC7A2 SLC9D1 SLCO4A1 SLCO5A1 SLIT2 SLPI SLX9 SMAD3 SMAD9 SMARCD1 SMG5 SMIM14 SMOC1 SMOX SNAI2 SNF8 SNX18 SNX8 SOCS2 SOCS3 SOCS6 SORL1 SOWAHC SP100 SPAG5 SPANXA1 SPANXA2 SPART SPATS2L SPDL1 SPECC1 SPOCD1 SPRY4 SPRYD7 SPSB1 SPTBN5 SPTLC2 SRCAP SRRM3 SSH1 SSTR2 ST3GAL1 ST3GAL6 ST6GAL1 STAG3 STAP2 STARD4 STAT1 STC1 STC2 STEAP1B STEAP2 STEAP3 STIL STIM1 STOM STOML1 STRN STYX SUSD5 SUV39H2 SYBU SYN2 SYNC SYNE3 SYNJ1 SYNJ2 SYNM SYNPO SYT11 TACR1 TAGLN TASOR2 TBC1D2B TBC1D9 TBC1D9B TBKBP1 TBL1X TCEA3 TCIRG1 TEAD1 TEAD3 TENM2 TENM3 TEX19 TFPI2 TGFA TGFBI TGFBR1 TGFBR2 TGM2 THBS1 THBS2 THBS4 THEMIS2 THRB THSD1 TIAM1 TIMP4 TINAGL1 TIPARP TIPE3 TJP1 TJP2 TLDC2 TLE4 TLN2 TLR3 TLR4 TMCC1 TMEM130 TMEM178B TMEM200C TMEM201 TMEM229B TMEM52B TMEM63C TMOD2 TMTC1 TNFRSF19 TNFRSF1B TNFRSF21 TNKS2 TNXB TOB2 TOMM40 TOP2A TP73 TPI1 TPM4 TPMT TPPP TRAF3 TRAFD1 TRAM2 TRANK1 TRAPPC11 TRAPPC6A TRHDE TRIB3 TRIM21 TRIM22 TRIM36 TRMT2B TRPS1 TRRAP TSPAN11 TSPAN14 TSPAN17 TSTD2 TTC28 TTPAL TUBA4A TWF2 TXNRD1 TXNRD3 UACA UAP1 UBE2L6 UBE2O UBN2 UCP2 UFL1 UNC13D UNC5C URB1 USP16 USP22 USP38 USP4 USP9X UTP14A UTRN VAC14 VAMP8 VANGL1 VASN VAT1 VAT1L VCAM1 VCAN VCP VDR VEGFC VEPH1 VGLL3 VIM VPS13B VTI1A WAPL WASF3 WASHC2A WASHC2C WBP4 WDR62 WFS1 WHRN WLS WNT5A WWC1 WWC3 XAF1 XPO6 XRCC2 XYLT1 YAP1 YME1L1 ZBED4 ZBTB10 ZBTB20 ZBTB47 ZC3H7B ZCWPW1 ZFHX3 ZFHX4 ZFP28 ZFP30 ZFP69B ZFX ZFYVE26 ZFYVE28 ZFYVE9 ZIC5 ZKSCAN1 ZMYND15 ZNF106 ZNF134 ZNF239 ZNF28 ZNF304 ZNF319 ZNF324 ZNF324B ZNF37A ZNF408 ZNF417 ZNF426 ZNF436 ZNF462 ZNF551 ZNF585B ZNF587 ZNF587B ZNF592 ZNF598 ZNF609 ZNF649 ZNF652 ZNF665 ZNF699 ZNF783 ZNF790 ZNF816 ZNF862 ZNF888 ZSWIM8 ZW10 ZXDA ZXDB ZZZ3
